Gene lists read by software from the paper's tables and supplementary files (Rummagene). Names were converted to human gene symbols, whatever the organism studied; row order is not kept.

Genes (2259): A2M AAK1 AARS1 AARSD1 AASDHPPT ABAT ABCA2 ABHD10 ABHD11 ABHD12 ABHD14B ABHD16A ABI2 ABLIM1 ABR ACAA1 ACAA2 ACACA ACAD8 ACAD9 ACADM ACADS ACADSB ACADVL ACAT1 ACAT2 ACBD3 ACBD7 ACLY ACO1 ACO2 ACOT13 ACOT7 ACOT9 ACP1 ACSBG1 ACSF3 ACSL1 ACSL3 ACSL6 ACSS1 ACTA2 ACTB ACTBL2 ACTG1 ACTN1 ACTN2 ACTN4 ACTR1A ACTR1B ACTR2 ACTR3 ACTR3B ACYP2 ADAM10 ADAM22 ADAM23 ADD1 ADD2 ADD3 ADGRL1 ADH5 ADO ADSS2 AFG3L2 AGAP2 AGAP3 AGK AGL AGPAT3 AGT AHCY AHCYL1 AHCYL2 AHNAK AHNAK2 AHSA1 AIFM1 AIMP1 AIP AK1 AK2 AK3 AK4 AK5 AKAP12 AKAP5 AKAP7 AKR1A1 AKR1B1 AKR7A2 ALAD ALB ALCAM ALDH1A1 ALDH1L1 ALDH2 ALDH3A2 ALDH4A1 ALDH5A1 ALDH6A1 ALDH7A1 ALDH9A1 ALDOA ALDOC AMPD2 AMPH ANK2 ANK3 ANKFY1 ANKMY2 ANKRD29 ANKS1B ANLN ANP32A ANXA1 ANXA11 ANXA2 ANXA5 ANXA6 ANXA7 AP1B1 AP1G1 AP1M1 AP2A1 AP2A2 AP2B1 AP2M1 AP2S1 AP3B2 AP3D1 AP3M1 AP3M2 AP3S1 APBA2 APEH API5 APLP1 APMAP APOA1 APOD APOE APOO APOOL APPL1 APPL2 APRT AQP4 ARCN1 ARF4 ARF6 ARFGAP1 ARFGEF1 ARFGEF3 ARFIP1 ARFIP2 ARHGAP1 ARHGAP21 ARHGAP26 ARHGAP35 ARHGAP44 ARHGDIA ARHGDIB ARHGEF2 ARHGEF7 ARL1 ARL15 ARL2 ARL3 ARL6IP5 ARL8A ARL8B ARMC1 ARMC10 ARPC1A ARPC2 ARPC3 ARPC5 ARPC5L ARRB1 ASAH1 ASAP1 ASRGL1 ASTN1 ATAD1 ATAD3A ATCAY ATG3 ATG4B ATG7 ATIC ATL1 ATP1A1 ATP1A2 ATP1A3 ATP1B1 ATP1B2 ATP1B3 ATP2A2 ATP2B1 ATP2B2 ATP2B3 ATP2B4 ATP5F1A ATP5F1B ATP5F1C ATP5F1D ATP5ME ATP5MF ATP5MG ATP5MK ATP5PB ATP5PD ATP5PO ATP6AP1 ATP6AP2 ATP6V0A1 ATP6V0C ATP6V0D1 ATP6V0D2 ATP6V1A ATP6V1B2 ATP6V1C1 ATP6V1D ATP6V1E1 ATP6V1F ATP6V1G2 ATP6V1H ATP8A1 ATP9A ATPAF1 ATXN10 AUH AVL9 B4GAT1 BAG2 BAG3 BAG5 BAG6 BASP1 BAX BBOX1 BCAM BCAN BCAP31 BCAS3 BCL2L13 BCL2L2 BCS1L BDH1 BDH2 BID BIN1 BLVRA BLVRB BPHL BPIFB4 BPNT1 BRI3BP BROX BRSK1 BSCL2 BSG BSN BZW1 C1QBP C1QC C2CD2L C2CD4C C2CD5 C3 CA1 CA2 CA4 CAB39 CAB39L CACNA2D1 CACNA2D3 CACNB4 CACNG3 CACNG8 CACYBP CADM2 CADM3 CADM4 CADPS CADPS2 CALB1 CALB2 CALR CAMK1 CAMK1D CAMK1G CAMK2A CAMK2G CAMK4 CAMKK1 CAMKV CAMSAP2 CAMSAP3 CAND1 CANX CAP1 CAP2 CAPG CAPN1 CAPN2 CAPNS1 CAPRIN1 CAPS CAPZA1 CAPZA2 CAPZB CARMIL2 CARNS1 CARS1 CASK CASKIN1 CAT CAVIN1 CBR1 CC2D1A CCAR1 CCDC22 CCDC43 CCDC6 CCDC92 CCS CCT2 CCT3 CCT4 CCT5 CCT6A CCT6B CCT7 CCT8 CD200 CD47 CD81 CD82 CD9 CD99L2 CDC37 CDC42 CDC42BPB CDC42EP4 CDC50A CDH13 CDH2 CDK5 CDS2 CEND1 CEP128 CEP170 CEP170B CERS1 CFL1 CFL2 CHCHD3 CHCHD6 CHDH CHL1 CHM CHMP1A CHMP2A CHMP6 CHP1 CHRM1 CIAPIN1 CIRBP CISD1 CISD2 CIT CKAP4 CKAP5 CKB CKMT1B CLASP1 CLASP2 CLDN11 CLIC1 CLIC4 CLINT1 CLIP1 CLIP2 CLNS1A CLPB CLSTN1 CLTA CLTB CLTC CLU CLVS1 CLVS2 CMAS CMBL CMPK1 CNDP2 CNKSR2 CNN3 CNP CNRIP1 CNTN1 CNTN2 CNTNAP1 CNTNAP2 COA3 COASY COL4A2 COL6A1 COL6A3 COMMD7 COMT COPA COPB1 COPB2 COPE COPG1 COPS2 COPS3 COPS4 COPS5 COPS6 COPS7A COPZ1 COQ5 COQ6 COQ7 COQ8A COQ9 CORO1A CORO1B CORO1C CORO2B COTL1 COX20 COX4I1 COX5A COX5B COX6C COX7A2 COX7A2L COXFA4 CPE CPLX1 CPLX2 CPLX3 CPNE1 CPNE3 CPNE5 CPNE6 CPSF6 CPT1A CPT2 CRABP1 CRACDL CRAT CRIP2 CRK CRKL CRMP1 CROCC CRTAC1 CRTC1 CRYAB CRYL1 CRYM CRYZ CS CSDE1 CSE1L CSNK1D CSNK2A2 CSNK2B CSPG5 CSRP1 CST3 CSTB CTBP1 CTNNA1 CTNNA2 CTNNB1 CTNND2 CTPS1 CTSB CTSD CTSZ CTTN CUL1 CUL2 CUL3 CUL4A CUL4B CUL5 CUTA CYB5B CYB5R1 CYB5R2 CYB5R3 CYBRD1 CYC1 CYCS CYFIP1 CYFIP2 CYRIA CYRIB CYSTM1 DAAM1 DAAM2 DAD1 DARS1 DARS2 DBN1 DBNL DBT DCAKD DCLK1 DCLK2 DCTN1 DCTN2 DCTN4 DCTN5 DCUN1D1 DCXR DDAH1 DDAH2 DDB1 DDHD2 DDOST DDT DDX1 DDX17 DDX39B DDX3X DDX5 DDX6 DECR1 DGKB DGLUCY DHRS7 DHX15 DHX30 DHX9 DIABLO DIP2B DIRAS1 DIRAS2 DLAT DLD DLG1 DLG2 DLG3 DLG4 DLGAP1 DLST DMAC2L DMTN DMXL2 DNAJA1 DNAJA2 DNAJA3 DNAJA4 DNAJB1 DNAJB2 DNAJB4 DNAJB6 DNAJC11 DNAJC5 DNAJC6 DNM1 DNM1L DNM2 DNM3 DNPEP DOCK3 DPM1 DPP10 DPP6 DPP8 DPYSL2 DPYSL3 DPYSL4 DPYSL5 DRG1 DSP DST DSTN DTD1 DUSP3 DYNC1H1 DYNC1I1 DYNC1LI1 DYNC1LI2 DYNLRB1 ECH1 ECHDC1 ECHS1 ECI1 ECPAS EDF1 EEA1 EEF1A2 EEF1B2 EEF1D EEF1E1 EEF1G EEF2 EFHD2 EFR3B EFTUD2 EGFR EHD1 EHD3 EIF2AK2 EIF2B3 EIF2B5 EIF2S1 EIF3A EIF3B EIF3D EIF3E EIF3F EIF3G EIF3I EIF3J EIF3L EIF3M EIF4A1 EIF4A2 EIF4A3 EIF4B EIF4G2 EIF4G3 EIF4H EIF5 EIF5A EIF6 EIPR1 ELAVL1 ELAVL2 ELOB ELOC EMC2 EMD ENDOD1 ENO1 ENO2 ENOPH1 ENPP6 EPB41L1 EPB41L2 EPB41L3 EPDR1 EPHA4 EPHX1 EPM2AIP1 EPN1 EPN3 EPRS1 EPS15L1 ERAP1 ERC2 ERGIC1 ERH ERI3 ERLIN2 ERMN ERO1A ERP29 ERP44 ESD ESYT1 ESYT2 ETF1 ETFA ETFB ETFDH ETHE1 EXOC1 EXOC2 EXOC3 EXOC4 EXOC5 EXOC8 EZR FABP3 FABP5 FABP7 FAF2 FAHD1 FAM162A FAM169A FAM171B FAM177A1 FAM241B FAM81A FARP1 FARSA FARSB FASN FASTKD2 FAT3 FBXL16 FBXL18 FBXO2 FBXO41 FDPS FECH FGA FGB FGF1 FGG FH FHL1 FIBP FIS1 FKBP1A FKBP2 FKBP3 FKBP4 FKBP8 FLII FLNA FLNB FLOT1 FLOT2 FMN2 FMNL2 FN3K FNBP1 FNTA FSCN1 FSD1 FSD1L FTH1 FTL FUBP1 FUNDC1 FUNDC2 FUS FXN FXR2 FXYD1 FXYD6 FXYD7 FYN G3BP2 G6PD GAA GABARAPL2 GABBR2 GABRA1 GABRB2 GABRG2 GAD1 GAD2 GAK GALM GANAB GAP43 GAPDH GAPVD1 GARS1 GAS2L1 GATD1 GBE1 GCDH GCLC GDA GDAP1 GDAP1L1 GDI1 GDI2 GDPD1 GET3 GET4 GFAP GFM1 GFUS GGT7 GHITM GIPC1 GIT1 GJA1 GLIPR2 GLO1 GLOD4 GLRX3 GLS GLTP GLUD1 GLUL GMFB GMPS GNA11 GNA13 GNAI1 GNAI2 GNAO1 GNAQ GNAS GNAZ GNB1 GNB2 GNB5 GNG3 GNL1 GNPDA1 GOLGA3 GOLGA7 GOLGA7B GOT1 GOT2 GPC1 GPD1L GPD2 GPHN GPI GPM6A GPM6B GPR158 GPRC5B GPRIN1 GPX1 GPX4 GRB2 GRHPR GRIA2 GRIA3 GRIPAP1 GRK2 GRM3 GRM5 GRPEL1 GSDME GSK3A GSK3B GSN GSPT1 GSR GSS GSTK1 GSTM2 GSTM3 GSTM5 GSTO1 GSTP1 GSTT1 GTF2I GUCY1A2 GUCY1B1 GUK1 GYG1 H1-0 H1-10 H1-2 H1-4 H3-7 H4C12 HABP4 HACD3 HADH HADHA HADHB HAGH HAPLN1 HAPLN2 HAPLN4 HARS1 HBA2 HBB HBD HBG2 HCN1 HDAC11 HDHD2 HDHD3 HDLBP HEBP1 HEBP2 HEPACAM HGS HINT1 HINT3 HIP1R HK1 HMGB1 HMOX2 HNMT HNRNPA0 HNRNPA1 HNRNPA2B1 HNRNPA3 HNRNPAB HNRNPC HNRNPD HNRNPH1 HNRNPH3 HNRNPK HNRNPL HNRNPM HNRNPR HNRNPU HNRNPUL2 HOMER1 HOOK3 HP HP1BP3 HPCA HPCAL1 HPCAL4 HPRT1 HRAS HSD17B10 HSD17B12 HSD17B4 HSD17B8 HSDL1 HSDL2 HSP90AA1 HSP90AB1 HSP90B1 HSPA12A HSPA12B HSPA1A HSPA2 HSPA4 HSPA4L HSPA5 HSPA6 HSPA8 HSPA9 HSPB1 HSPD1 HSPE1 HSPH1 HTRA2 HTT HUWE1 HYCC2 HYOU1 IAH1 IARS2 IBA57 ICAM5 IDH1 IDH2 IDH3A IDH3B IDH3G IFT81 IGBP1 IGSF21 IGSF8 IGSF9B ILF2 IMMT IMPA1 IMPDH2 INA INF2 INPP1 INPP4A IPO5 IPO7 IPO9 IQGAP1 IQSEC1 IQSEC2 IRGQ ISCA1 ISCU ISOC1 IST1 ITFG1 ITGAV ITGB1 ITGB8 ITPK1 ITPKA ITSN1 IVD JAM2 JAM3 KARS1 KATNAL1 KATNAL2 KATNB1 KBTBD11 KCNA2 KCNAB2 KCTD12 KCTD8 KGD4 KHDRBS1 KHSRP KIAA0513 KIAA1549 KIAA1549L KIF1A KIF21A KIF2A KIF3A KIF3B KIF5B KIF5C KIFAP3 KIFBP KLC2 KNDC1 KPNA3 KPNA4 KPNB1 KRAS KTN1 KYAT3 L1CAM LAMA2 LAMA5 LAMB2 LAMC1 LAMP1 LAMP2 LAMP5 LAMTOR1 LAMTOR3 LANCL1 LANCL2 LAP3 LARP1 LARS1 LARS2 LASP1 LCP1 LDHA LDHB LEMD2 LETM1 LGALS1 LGALS3BP LGALSL LGI1 LGI3 LGI4 LHPP LIMCH1 LIN7A LIN7B LINGO1 LLGL1 LMAN1 LMAN2 LMNA LMNB2 LMO7 LNPK LONP1 LPCAT4 LRP1 LRPPRC LRRC40 LRRC47 LRRC4B LRRC57 LRRC59 LRRC8A LRSAM1 LSAMP LSM12 LSM2 LSM3 LTA4H LY6H LYPLAL1 LYRM4 LYSMD2 LZIC LZTFL1 M6PR MACF1 MACROD1 MACROH2A1 MADD MAG MAGI2 MAIP1 MAL2 MAOA MAOB MAP1A MAP1B MAP1LC3A MAP1S MAP2 MAP2K1 MAP2K2 MAP2K4 MAP2K6 MAP4 MAP6 MAP6D1 MAP7D1 MAPK1 MAPK3 MAPK8 MAPK8IP3 MAPRE1 MAPRE2 MAPRE3 MAPT MARCKS MARCKSL1 MARK4 MAT2A MAT2B MATR3 MBLAC2 MBOAT7 MBP MCAM MCCC1 MCCC2 MCTS1 MCU MDH1 MDH2 ME1 ME2 ME3 MECP2 MECR MFF MFN2 MFSD6 MGLL MGST1 MGST3 MICAL3 MICOS13 MIEN1 MINK1 MKRN3 MLEC MLF2 MMAB MMS19 MMUT MOBP MOCS1 MOG MPC2 MPP1 MRAS MROH1 MRPL12 MRPL46 MRPL49 MSN MT-ATP6 MT-CO1 MT-CO2 MT-ND1 MT-ND2 MT-ND4 MT-ND5 MTARC2 MTCH1 MTCH2 MTCL3 MTDH MTFR1L MTHFD1 MTHFD1L MTMR2 MTOR MTPN MTSS2 MTURN MTX2 MTX3 MUC16 MVD MVP MYADM MYDGF MYEF2 MYH10 MYH14 MYH9 MYL6 MYL6B MYO18A MYO1D MYO5A NACA NADK2 NAGK NAMPT NANS NAP1L4 NAP1L5 NAPA NAPB NAPG NARS1 NAXD NAXE NBEA NBEAL1 NCALD NCAM1 NCAM2 NCAN NCDN NCEH1 NCKAP1 NCKIPSD NCLN NCOA2 NCS1 NCSTN NDEL1 NDRG1 NDRG2 NDRG3 NDUFA10 NDUFA12 NDUFA13 NDUFA2 NDUFA5 NDUFA6 NDUFA7 NDUFA8 NDUFA9 NDUFAF3 NDUFAF4 NDUFB10 NDUFB11 NDUFB3 NDUFB4 NDUFB5 NDUFB6 NDUFB8 NDUFB9 NDUFC2 NDUFS1 NDUFS2 NDUFS3 NDUFS4 NDUFS5 NDUFS7 NDUFS8 NDUFV1 NDUFV2 NDUFV3 NEBL NECAB1 NECAB2 NECAP1 NECTIN1 NEDD8-MDP1 NEFH NEFL NEFM NEGR1 NENF NF1 NFASC NFS1 NFU1 NGEF NHERF1 NID2 NIF3L1 NIPSNAP1 NIPSNAP2 NIPSNAP3A NIPSNAP3B NIT1 NKIRAS1 NLGN2 NLN NME1 NME3 NMT1 NNT NONO NOVA2 NPEPPS NPLOC4 NPM1 NPTN NPTX1 NRAS NRBP1 NRBP2 NRCAM NRXN1 NRXN3 NSF NSFL1C NT5C2 NT5DC3 NT5E NTM NTRK2 NUCLEOLIN NUDC NUDCD2 NUDCD3 NUDT13 NUDT21 NUDT3 NUDT5 NUMA1 NUMBL NUP62 OAT OCIAD1 OCRL OGA OGDH OGDHL OGT OLA1 OLFM1 OMG OPA1 OPCML OPTN OSBP OSBPL1A OSBPL8 OSTF1 OTUB1 OXCT1 OXR1 OXSR1 P4HB PA2G4 PABPC1 PABPC4 PACS1 PACSIN1 PACSIN2 PADI2 PAFAH1B1 PAFAH1B2 PAFAH1B3 PAICS PAK1 PAK2 PAK3 PALM PALM2AKAP2 PANK4 PARK7 PARP1 PBXIP1 PC PCBD1 PCBP1 PCBP2 PCCA PCCB PCDH1 PCDH7 PCDH9 PCK2 PCLO PCMT1 PCSK1N PCYOX1 PCYOX1L PCYT2 PDAP1 PDCD10 PDCD6 PDCD6IP PDE12 PDE1B PDE2A PDHA1 PDHB PDHX PDIA3 PDIA4 PDIA6 PDK2 PDK3 PDLIM5 PDXK PDXP PEA15 PEBP1 PEPD PEX14 PEX16 PFAS PFDN1 PFDN2 PFDN4 PFDN5 PFKFB2 PFKL PFKM PFKP PFN1 PFN2 PGAM1 PGAM5 PGD PGK1 PGLS PGM1 PGM2 PGM2L1 PGM3 PGP PGRMC1 PGRMC2 PHACTR1 PHB1 PHB2 PHF24 PHGDH PHLDB1 PHPT1 PHYHIP PHYHIPL PI4KA PICALM PICK1 PIK3R1 PIK3R4 PIN1 PIP4K2A PIP4K2B PIP5K1C PITHD1 PITPNA PITPNB PKM PKP4 PLAA PLCB1 PLCD1 PLCD3 PLCL1 PLCL2 PLCXD3 PLD3 PLEKHA1 PLEKHA6 PLEKHB1 PLGRKT PLIN3 PLLP PLP1 PLPBP PLPP3 PLS3 PLSCR4 PLXNA1 PLXNA4 PLXNB1 PLXNC1 PMM1 PMP2 PMPCB PMVK PNP PNPLA6 PNPO PNPT1 PODXL POR PPA1 PPA2 PPCS PPFIA2 PPFIA3 PPFIA4 PPIA PPIB PPID PPIL1 PPIL3 PPM1B PPM1F PPM1H PPME1 PPP1CA PPP1CB PPP1CC PPP1R12A PPP1R7 PPP1R9A PPP1R9B PPP2CA PPP2R1A PPP2R2A PPP2R2D PPP2R5A PPP2R5B PPP2R5D PPP2R5E PPP3CA PPP3CB PPP5C PPP6C PPT1 PRAF2 PRDX1 PRDX2 PRDX3 PRDX4 PRDX5 PRDX6 PREP PREPL PREX1 PRKAA1 PRKACA PRKACB PRKAG1 PRKAR1A PRKAR1B PRKAR2A PRKAR2B PRKCA PRKCB PRKCE PRKCG PRKCSH PRKDC PRKRA PRMT1 PRMT5 PRNP PRODH PRPF19 PRPF8 PRPS1 PRPSAP1 PRPSAP2 PRRT2 PRXL2A PSAP PSAT1 PSD3 PSIP1 PSMA1 PSMA2 PSMA3 PSMA4 PSMA5 PSMA6 PSMA7 PSMB1 PSMB2 PSMB3 PSMB4 PSMB5 PSMB6 PSMB7 PSMC1 PSMC2 PSMC3 PSMC4 PSMC5 PSMC6 PSMD1 PSMD11 PSMD12 PSMD13 PSMD2 PSMD3 PSMD5 PSMD6 PSMD8 PSMD9 PSME1 PSME2 PSMF1 PSPC1 PTBP1 PTBP2 PTGDS PTGES2 PTGES3 PTGFRN PTGR3 PTK2 PTK2B PTMA PTMS PTP4A1 PTPA PTPMT1 PTPN11 PTPN23 PTPRA PTPRE PTPRZ1 PTRHD1 PURA PYGB PYGM QDPR RAB10 RAB11B RAB12 RAB14 RAB18 RAB1A RAB1B RAB21 RAB22A RAB23 RAB24 RAB27B RAB2A RAB31 RAB33B RAB35 RAB39B RAB3A RAB3C RAB3D RAB3GAP2 RAB4A RAB4B RAB5A RAB5B RAB5C RAB6A RAB6B RAB7A RAB8B RAB9A RABEP1 RABGEF1 RABIF RABL6 RAC1 RACK1 RAD23A RAD23B RALA RALB RALBP1 RALGAPB RALY RAN RANBP1 RANBP6 RANGAP1 RAP1B RAP1GAP RAP1GAP2 RAP1GDS1 RAP2A RAP2B RAP2C RAPGEF2 RAPGEF5 RARS1 RASA2 RASGRF2 RBBP4 RBM8A RBMX RBP1 RBSN RDH11 RDH13 RDH14 RDX REEP5 REEP6 RELCH RHEB RHOA RHOB RHOG RHOT1 RIC8A RIDA RIMS3 RIT1 RMDN1 RMDN3 RMND1 RNF11 RNH1 RNPEP ROCK2 ROGDI RPA2 RPA3 RPH3A RPL10A RPL11 RPL12 RPL13 RPL13A RPL14 RPL15 RPL18 RPL23 RPL23A RPL24 RPL27 RPL27A RPL30 RPL31 RPL34 RPL35 RPL35A RPL36 RPL4 RPL5 RPL6 RPL7 RPL7A RPL8 RPLP0 RPLP1 RPLP2 RPN1 RPN2 RPS10 RPS11 RPS12 RPS13 RPS14 RPS15 RPS15A RPS16 RPS18 RPS19 RPS2 RPS20 RPS23 RPS25 RPS28 RPS3 RPS3A RPS4X RPS5 RPS6 RPS6KA2 RPS7 RPS8 RPS9 RPSA RPTOR RRAS RRM2B RSU1 RTCA RTCB RTN1 RTN3 RTN4 RTN4RL2 RTRAF RUBCNL RUFY2 RUFY3 RUNDC3A RUVBL1 RUVBL2 RWDD1 RYR2 S100A1 S100A13 S100B SACM1L SAMM50 SAR1A SARS2 SBDS SBF1 SCAI SCAMP1 SCAMP5 SCARB2 SCCPDH SCD5 SCFD1 SCG2 SCN2A SCN2B SCN8A SCO1 SCP2 SCRN1 SDC3 SDCBP SDHA SDHB SDR39U1 SEC14L2 SEC22B SEC23A SEC24C SEC61B SEL1L SELENBP1 SEPTIN11 SEPTIN2 SEPTIN3 SEPTIN4 SEPTIN5 SEPTIN6 SEPTIN8 SEPTIN9 SERPINA1 SERPINA3 SERPINB6 SERPING1 SESTD1 SET SF3A3 SF3B1 SF3B3 SFN SFPQ SFXN1 SFXN3 SFXN5 SGIP1 SGTA SGTB SH3BGRL SH3BGRL2 SH3GL1 SH3GL2 SH3GL3 SH3GLB1 SH3GLB2 SH3PXD2A SHANK3 SHISA4 SHPK SHTN1 SIRPA SIRT2 SKIC8 SKP1 SLC12A2 SLC12A5 SLC16A1 SLC17A7 SLC1A2 SLC1A3 SLC1A4 SLC24A2 SLC25A1 SLC25A11 SLC25A12 SLC25A13 SLC25A20 SLC25A22 SLC25A23 SLC25A27 SLC25A3 SLC25A4 SLC25A40 SLC25A46 SLC25A5 SLC25A6 SLC27A4 SLC2A1 SLC30A3 SLC32A1 SLC3A2 SLC44A1 SLC44A2 SLC4A1 SLC4A10 SLC4A4 SLC4A7 SLC6A1 SLC6A17 SLC6A7 SLC7A5 SLC8A1 SLC8A2 SLC9A6 SLIRP SLK SMAP1 SNAP23 SNAP25 SNAP29 SNAP91 SNCA SNCB SNCG SND1 SNF8 SNPH SNRNP200 SNRPA1 SNRPD1 SNRPD2 SNRPD3 SNRPE SNTA1 SNTB1 SNU13 SNX1 SNX12 SNX2 SNX27 SNX3 SNX30 SNX4 SNX5 SNX9 SOD1 SOD2 SORBS1 SORD SORT1 SPART SPATA20 SPCS3 SPEF2 SPR SPTAN1 SPTB SPTBN1 SPTBN2 SPTBN4 SRC SRCIN1 SRGAP2 SRGAP3 SRI SRM SRP14 SRP54 SRP68 SRPRB SRSF1 SRSF3 SRSF7 SSB SSBP1 SSR1 SSR4 ST13 STAM STAT1 STIM1 STIP1 STMN1 STMN2 STOM STOML2 STRAP STRIP1 STRN STRN3 STUB1 STUM STX12 STX1A STX1B STX4 STX6 STX7 STX8 STXBP1 STXBP3 STXBP5 STXBP5L STXBP6 SUB1 SUCLA2 SUCLG1 SUCLG2 SUGP2 SUGT1 SULT4A1 SURF1 SURF4 SV2A SV2B SVIP SWAP70 SYN1 SYN2 SYN3 SYNCRIP SYNE1 SYNE2 SYNGAP1 SYNGR1 SYNGR2 SYNGR3 SYNJ1 SYNPO SYNPR SYP SYPL1 SYT1 SYT12 SYT2 SYT5 SYT7 TAGLN TAGLN2 TAGLN3 TALDO1 TAOK1 TAOK2 TARS1 TAX1BP1 TBC1D10B TBC1D13 TBC1D15 TBC1D17 TBC1D9B TBCB TBCC TBCD TCP1 TCP11L1 TECR TEX2 TF TFAM TFRC TGM2 THNSL1 THOP1 THY1 TIAM2 TIMM13 TIMM21 TIMM29 TIMM44 TIMM50 TIMM8A TIMM9 TINAGL1 TIPRL TJP1 TK2 TKT TLN1 TLN2 TMED10 TMED4 TMED5 TMED9 TMEM109 TMEM11 TMEM126A TMEM33 TMEM65 TMEM70 TMOD1 TMOD2 TMPO TMT1A TMX1 TMX3 TMX4 TNC TNPO1 TNPO2 TNPO3 TNR TNS1 TNS3 TOLLIP TOM1 TOM1L2 TOMM20 TOMM22 TOMM40 TOMM40L TOMM70 TOR1A TPD52 TPD52L2 TPI1 TPM1 TPM2 TPM3 TPM4 TPP1 TPP2 TPPP TPPP3 TPR TPRG1L TPT1 TRAP1 TRAPPC1 TRAPPC3 TRAPPC4 TRAPPC5 TRIM2 TRIM28 TRIM3 TRIO TRNT1 TSC22D1 TSC22D4 TSFM TSG101 TSN TSNAX TST TTC1 TTC7B TTC9 TTLL12 TTYH1 TUBA1B TUBA3C TUBA4A TUBA8 TUBB TUBB2A TUBB2B TUBB3 TUBB4A TUBB4B TUBB6 TUFM TWF2 TXN TXNDC12 TXNDC17 TXNDC5 TXNL1 U2AF2 UBA1 UBA3 UBA5 UBA6 UBAP2L UBE2K UBE2L3 UBE2M UBE2N UBE2O UBE3C UBE4A UBL4A UBLCP1 UBQLN1 UBQLN2 UBR4 UBXN6 UCHL1 UCHL3 UCHL5 UFD1 UFL1 UGGT1 UGP2 UNC13A UPF1 UQCC1 UQCC2 UQCR10 UQCRB UQCRC1 UQCRC2 UQCRFS1 UQCRQ URM1 USO1 USP10 USP11 USP14 USP46 USP5 USP7 USP9X VAC14 VAMP1 VAMP3 VAMP4 VAMP5 VAMP7 VAPA VAPB VARS1 VAT1 VAT1L VBP1 VCAN VCL VCP VDAC1 VDAC2 VDAC3 VGF VIM VPS11 VPS13A VPS13C VPS16 VPS25 VPS26A VPS26B VPS33B VPS35 VPS45 VPS50 VPS51 VPS52 VPS53 VSNL1 VTA1 VTI1B WARS1 WASF1 WASF3 WASHC4 WASHC5 WASL WBP2 WDR1 WDR13 WDR37 WDR44 WDR47 WDR7 WDR77 WDR82 WIPI2 WNK1 WRN XPNPEP1 XPO1 XPO7 XPOT XRCC5 XRCC6 YARS1 YKT6 YWHAB YWHAE YWHAG YWHAH YWHAQ YWHAZ ZFYVE1
Column: 40478_2022_1387_MOESM3_ESM.xlsx-frontal_NDC_vs_FTD-MAPT-UniProt_gene_symbol

Genes (1963): A2M AAK1 AARS1 AARSD1 AASDHPPT ABAT ABCA2 ABHD10 ABHD16A ABI2 ABLIM1 ABR ACAA1 ACAA2 ACAD8 ACAD9 ACADM ACADS ACADSB ACADVL ACAT1 ACAT2 ACBD7 ACLY ACO1 ACO2 ACOT13 ACOT7 ACOT9 ACP1 ACSBG1 ACSL1 ACSL3 ACSL6 ACSS1 ACTA2 ACTB ACTBL2 ACTN1 ACTN2 ACTN4 ACTR1A ACTR1B ACTR2 ACTR3 ACTR3B ACYP2 ADAM10 ADAM22 ADAM23 ADD1 ADD2 ADD3 ADGRL1 ADH5 ADO ADSS2 AFG3L2 AGAP3 AGK AGL AGPAT3 AGT AHCY AHCYL1 AHNAK AHNAK2 AHSA1 AIFM1 AIMP1 AIP AK1 AK2 AK3 AK4 AK5 AKAP12 AKAP5 AKAP7 AKR1A1 AKR1B1 AKR7A2 ALAD ALB ALCAM ALDH1A1 ALDH1L1 ALDH2 ALDH3A2 ALDH4A1 ALDH5A1 ALDH6A1 ALDH7A1 ALDH9A1 ALDOA ALDOC AMPD2 AMPH ANK2 ANK3 ANKFY1 ANKMY2 ANKRD29 ANKS1B ANLN ANP32A ANXA1 ANXA11 ANXA2 ANXA5 ANXA6 ANXA7 AP1B1 AP1G1 AP1M1 AP2A1 AP2A2 AP2B1 AP2M1 AP2S1 AP3B2 AP3D1 AP3M2 AP3S1 APBA2 APEH API5 APLP1 APMAP APOA1 APOD APOE APOL2 APOO APPL1 APPL2 APRT AQP4 ARCN1 ARF4 ARF6 ARFGAP1 ARFGEF1 ARFGEF3 ARFIP1 ARFIP2 ARHGAP1 ARHGAP26 ARHGAP35 ARHGAP44 ARHGDIA ARHGEF2 ARHGEF7 ARL1 ARL15 ARL2 ARL3 ARL6IP5 ARL8A ARL8B ARMC10 ARPC1A ARPC2 ARPC3 ARPC5 ARPC5L ARRB1 ASAH1 ASRGL1 ATAD1 ATAD3A ATCAY ATG3 ATG4B ATG7 ATIC ATL1 ATP1A1 ATP1A2 ATP1A3 ATP1B1 ATP1B2 ATP2A2 ATP2B1 ATP2B2 ATP2B3 ATP2B4 ATP5F1A ATP5F1B ATP5F1C ATP5F1D ATP5ME ATP5MF ATP5MG ATP5MK ATP5PB ATP5PD ATP5PO ATP6AP1 ATP6AP2 ATP6V0A1 ATP6V0C ATP6V0D1 ATP6V1A ATP6V1B2 ATP6V1C1 ATP6V1D ATP6V1E1 ATP6V1F ATP6V1G2 ATP6V1H ATP8A1 ATP9A ATPAF1 ATXN10 AUH B4GAT1 BAG3 BAG6 BASP1 BAX BCAN BCAP31 BCAS3 BCL2L13 BDH1 BDH2 BIN1 BLVRA BLVRB BPHL BRI3BP BSCL2 BSG BSN BZW1 C1QBP C2CD2L C2CD4C C2CD5 C3 C4BPA CA1 CA2 CA4 CAB39 CAB39L CACNA2D1 CACNA2D3 CACNB4 CACNG3 CACYBP CADM2 CADM3 CADM4 CADPS CALB1 CALB2 CALR CAMK1 CAMK1D CAMK2A CAMK2G CAMK4 CAMKK1 CAMKV CAMSAP3 CAND1 CANX CAP1 CAP2 CAPN1 CAPN2 CAPNS1 CAPRIN1 CAPZA2 CAPZB CARNS1 CARS1 CASK CASKIN1 CAT CAVIN1 CBR1 CC2D1A CCAR1 CCDC6 CCDC92 CCS CCT2 CCT3 CCT4 CCT5 CCT6A CCT6B CCT7 CCT8 CD200 CD47 CD81 CD82 CD9 CD99L2 CDC23 CDC37 CDC42 CDC42BPB CDC50A CDH13 CDH2 CDK5 CDS2 CEND1 CFL1 CFL2 CHCHD3 CHCHD6 CHDH CHL1 CHM CHMP2A CHMP6 CHP1 CHRM1 CIRBP CISD1 CISD2 CIT CKAP5 CKB CKMT1B CLASP1 CLASP2 CLDN11 CLIC1 CLIC4 CLINT1 CLIP1 CLIP2 CLPB CLSTN1 CLTA CLTB CLTC CLU CLVS2 CMAS CMPK1 CNDP2 CNN3 CNP CNRIP1 CNTN1 CNTN2 CNTNAP1 CNTNAP2 COA3 COASY COL4A2 COL6A1 COPA COPB1 COPB2 COPE COPG1 COPS2 COPS3 COPS4 COPS5 COPS6 COPS7A COPZ1 COQ5 COQ7 COQ8A COQ9 CORO1A CORO1B CORO1C COTL1 COX20 COX4I1 COX5A COX5B COX6C COX7A2 COX7A2L COXFA4 CPE CPLX1 CPLX3 CPNE1 CPNE5 CPNE6 CPT1A CRAT CRIP2 CRK CRKL CRMP1 CROCC CRTAC1 CRTC1 CRYAB CRYL1 CRYM CRYZ CS CSDE1 CSE1L CSNK2A2 CSPG5 CSRP1 CST3 CSTB CTBP1 CTNNA1 CTNNA2 CTNNB1 CTNND2 CTPS1 CTSD CTTN CUL1 CUL2 CUL3 CUL4B CUL5 CUTA CYB5B CYB5R1 CYB5R2 CYB5R3 CYBRD1 CYC1 CYCS CYFIP1 CYFIP2 CYRIA CYRIB CYSTM1 DAAM1 DAAM2 DAD1 DARS1 DBN1 DBNL DBT DCAKD DCLK1 DCLK2 DCTN1 DCTN2 DCTN4 DCTN5 DCUN1D1 DCXR DDAH1 DDAH2 DDB1 DDHD2 DDOST DDRGK1 DDX1 DDX17 DDX39B DDX3X DDX5 DDX6 DECR1 DGKB DGLUCY DHRS7 DHX15 DHX9 DIABLO DIP2B DIRAS1 DIRAS2 DLAT DLD DLG1 DLG2 DLG3 DLG4 DLGAP1 DLST DMAC2L DMTN DMXL2 DNAJA1 DNAJA2 DNAJA3 DNAJA4 DNAJB1 DNAJB2 DNAJB6 DNAJC11 DNAJC5 DNAJC6 DNM1 DNM1L DNM2 DNM3 DOCK3 DPM1 DPP10 DPP6 DPYSL2 DPYSL3 DPYSL4 DPYSL5 DSP DST DSTN DTD1 DUSP3 DYNC1H1 DYNC1I1 DYNC1LI1 DYNC1LI2 DYNLRB1 ECH1 ECHDC1 ECHS1 ECI1 EDF1 EEA1 EEF1A2 EEF1B2 EEF1D EEF1E1 EEF1G EEF2 EFHD2 EFR3B EFTUD2 EGFR EHD1 EHD3 EIF2AK2 EIF2B5 EIF2S1 EIF3A EIF3B EIF3F EIF3G EIF3M EIF4A1 EIF4A2 EIF4A3 EIF4B EIF4G2 EIF4H EIF5 EIF6 EIPR1 ELAVL1 ELAVL2 ELOB ELOC EMC2 ENDOD1 ENO1 ENO2 ENOPH1 ENPP6 EPB41L1 EPB41L2 EPB41L3 EPDR1 EPHA4 EPHX1 EPM2AIP1 EPN1 EPN3 EPRS1 EPS15L1 ERAP1 ERC2 ERGIC1 ERLIN2 ERMN ERO1A ERP29 ERP44 ESD ESYT1 ESYT2 ETF1 ETFA ETFB ETFDH EXOC2 EXOC3 EXOC4 EXOC8 EZR FABP3 FABP5 FABP7 FAF2 FAHD1 FAM162A FAM169A FAM171B FAM241B FAM81A FARP1 FARSA FARSB FASN FASTKD2 FAT3 FBXL16 FBXO2 FBXO41 FDPS FGA FGB FGF1 FGG FH FHL1 FIBP FIS1 FKBP1A FKBP2 FKBP3 FKBP4 FLII FLNA FLNB FLOT1 FLOT2 FMNL2 FN3K FNTA FSCN1 FSD1 FSD1L FTH1 FTL FUBP1 FUNDC1 FUNDC2 FUS FXR2 FXYD1 FXYD6 FXYD7 FYN G3BP2 G6PD GABARAPL2 GABBR2 GABRA1 GABRG2 GALM GANAB GAP43 GAPDH GAPVD1 GARS1 GAS2L1 GBE1 GDA GDAP1 GDI1 GDI2 GET3 GFAP GFM1 GFUS GGT7 GIT1 GJA1 GLIPR2 GLO1 GLOD4 GLRX3 GLS GLTP GLUD1 GLUL GMFB GMPS GNA11 GNA13 GNAI1 GNAI2 GNAO1 GNAQ GNAS GNAZ GNB1 GNB2 GNB5 GNG3 GNL1 GNPDA1 GOLGA7 GOLGA7B GOT1 GOT2 GPC1 GPD1L GPD2 GPHN GPI GPM6A GPM6B GPR158 GPRC5B GPX1 GPX4 GRB2 GRHPR GRIA2 GRIA3 GRIPAP1 GRK2 GRM3 GRPEL1 GSK3A GSN GSR GSS GSTK1 GSTM2 GSTM3 GSTM5 GSTO1 GSTP1 GSTT1 GUCY1B1 GUK1 GYG1 H1-0 H1-10 H1-2 H1-4 H3-7 H4C12 HABP4 HACD3 HADH HADHA HADHB HAGH HAPLN1 HAPLN2 HAPLN4 HARS1 HBA2 HBB HBD HBG2 HDAC11 HDHD2 HEBP1 HEBP2 HEPACAM HGS HINT1 HINT3 HK1 HMGB1 HMOX2 HNRNPA1 HNRNPA2B1 HNRNPA3 HNRNPAB HNRNPC HNRNPD HNRNPH1 HNRNPH3 HNRNPK HNRNPM HNRNPR HNRNPU HNRNPUL2 HOMER1 HP HP1BP3 HPCA HPCAL1 HPCAL4 HPRT1 HRAS HSD17B10 HSD17B12 HSD17B4 HSD17B8 HSDL1 HSDL2 HSP90AA1 HSP90AB1 HSP90B1 HSPA12A HSPA12B HSPA1A HSPA2 HSPA4 HSPA4L HSPA5 HSPA6 HSPA8 HSPA9 HSPB1 HSPD1 HSPE1 HSPH1 HTRA2 HTT HUWE1 HYCC2 HYOU1 IAH1 IARS2 ICAM5 IDH1 IDH2 IDH3A IDH3B IDH3G IFT81 IGSF21 IGSF8 IGSF9B ILF2 IMMT IMPA1 IMPDH2 INA INPP1 INPP4A IPO5 IPO7 IQGAP1 IQSEC1 IQSEC2 IRGQ ISCA1 ISCU IST1 ITFG1 ITGAV ITGB1 ITGB8 ITPKA ITSN1 IVD JAM2 JAM3 KARS1 KATNAL2 KATNB1 KBTBD11 KCNA2 KCNAB2 KCTD12 KCTD8 KGD4 KHSRP KIAA0513 KIAA1549L KIF1A KIF1B KIF21A KIF2A KIF3A KIF5B KIF5C KIFAP3 KLC2 KNDC1 KPNA3 KPNA4 KPNB1 KRAS KTN1 KYAT3 L1CAM LAMA2 LAMB2 LAMC1 LAMP1 LAMP2 LAMP5 LAMTOR1 LAMTOR3 LANCL1 LANCL2 LAP3 LARP1 LARS1 LASP1 LDHA LDHB LETM1 LGALS1 LGALS3BP LGALSL LGI1 LGI3 LHPP LIMCH1 LIN7A LIN7B LINGO1 LLGL1 LMNA LMNB2 LNPK LONP1 LRP1 LRPPRC LRRC40 LRRC47 LRRC57 LRRC59 LRRC8A LRSAM1 LSAMP LSM2 LSM3 LTA4H LY6H LYPLAL1 LYRM4 LYSMD2 LZTFL1 MACF1 MACROH2A1 MADD MAG MAIP1 MAL2 MAOA MAOB MAP1A MAP1B MAP1LC3A MAP1S MAP2 MAP2K1 MAP2K2 MAP2K4 MAP4 MAP6 MAP6D1 MAPK1 MAPK3 MAPK8 MAPK8IP3 MAPRE1 MAPRE2 MAPRE3 MAPT MARCKS MARCKSL1 MARK4 MAT2A MAT2B MATR3 MBLAC2 MBOAT7 MBP MCAM MCCC1 MCCC2 MCTS1 MCU MDH1 MDH2 ME1 ME2 ME3 MECP2 MFF MFN2 MFSD6 MGLL MGST1 MGST3 MICAL3 MICOS13 MIEN1 MINK1 MKRN3 MLEC MLF2 MMAB MMUT MOBP MOG MPC2 MPI MPP1 MRAS MRPL12 MSN MT-ATP6 MT-CO1 MT-CO2 MT-ND1 MT-ND2 MT-ND4 MT-ND5 MTARC2 MTCH1 MTCH2 MTCL3 MTDH MTFR1L MTHFD1 MTHFD1L MTPN MTSS2 MTURN MTX2 MUC16 MVP MYADM MYEF2 MYH10 MYH14 MYH9 MYL6 MYL6B MYO18A MYO5A NACA NADK2 NAGK NAMPT NANS NAP1L4 NAP1L5 NAPA NAPB NAPG NARS1 NAXD NAXE NBEA NCALD NCAM1 NCAM2 NCAN NCDN NCEH1 NCKAP1 NCKIPSD NCLN NCOA2 NCS1 NCSTN NDEL1 NDRG1 NDRG2 NDRG3 NDUFA10 NDUFA12 NDUFA13 NDUFA2 NDUFA5 NDUFA6 NDUFA7 NDUFA8 NDUFA9 NDUFAF3 NDUFB10 NDUFB11 NDUFB3 NDUFB4 NDUFB5 NDUFB6 NDUFB8 NDUFB9 NDUFC2 NDUFS1 NDUFS2 NDUFS3 NDUFS4 NDUFS5 NDUFS7 NDUFS8 NDUFV1 NDUFV2 NDUFV3 NECAB1 NECAB2 NECAP1 NECTIN1 NEFH NEFL NEFM NEGR1 NENF NF1 NFASC NFS1 NFU1 NGEF NHERF1 NID2 NIF3L1 NIPSNAP1 NIPSNAP2 NIPSNAP3A NIPSNAP3B NIT1 NKIRAS1 NLGN2 NLN NME1 NME3 NNT NONO NOVA2 NPEPPS NPLOC4 NPM1 NPTN NPTX1 NRAS NRBP1 NRCAM NRXN1 NRXN3 NSF NSFL1C NT5C2 NT5DC3 NTM NTRK2 NUCLEOLIN NUDC NUDCD2 NUDCD3 NUDT13 NUDT21 NUDT3 NUMA1 NUP62 OAT OCIAD1 OCRL OGA OGDH OGDHL OGT OLA1 OLFM1 OMG OPA1 OPCML OPTN OSBPL1A OSBPL8 OSTF1 OTUB1 OXCT1 OXR1 P4HB PA2G4 PABPC1 PABPC4 PACS1 PACSIN1 PADI2 PAFAH1B1 PAFAH1B2 PAFAH1B3 PAICS PAK1 PAK2 PAK3 PALM PALM2AKAP2 PANK4 PARK7 PARP1 PBXIP1 PC PCBD1 PCBP1 PCBP2 PCCA PCCB PCDH1 PCDH9 PCLO PCMT1 PCSK1N PCYOX1 PCYOX1L PCYT2 PDAP1 PDCD10 PDCD6 PDCD6IP PDE1B PDE2A PDE6D PDHA1 PDHB PDHX PDIA3 PDIA4 PDIA6 PDK2 PDK3 PDXK PDXP PEA15 PEBP1 PEF1 PEPD PFDN1 PFDN2 PFDN4 PFDN5 PFKFB2 PFKL PFKM PFKP PFN1 PFN2 PGAM1 PGAM5 PGD PGK1 PGLS PGM1 PGM2L1 PGM3 PGP PGRMC1 PGRMC2 PHACTR1 PHB1 PHB2 PHF24 PHGDH PHLDB1 PHPT1 PHYHIP PHYHIPL PI4KA PICALM PICK1 PIK3R1 PIN1 PIP4K2A PIP5K1C PITHD1 PITPNA PKM PLCB1 PLCD1 PLCD3 PLCL2 PLD3 PLEKHB1 PLGRKT PLIN3 PLLP PLP1 PLPBP PLPP3 PLS3 PLSCR4 PLXNA1 PLXNA4 PLXNC1 PMPCA PMPCB PMVK PNPLA6 PNPT1 PODXL POR PPA1 PPCS PPFIA2 PPFIA3 PPIA PPIB PPID PPIL1 PPIL3 PPM1F PPM1H PPME1 PPP1CA PPP1CB PPP1CC PPP1R12A PPP1R7 PPP1R9A PPP1R9B PPP2CA PPP2R1A PPP2R2A PPP2R5A PPP2R5B PPP2R5D PPP2R5E PPP3CA PPP3CB PPP5C PPT1 PRAF2 PRDX1 PRDX2 PRDX3 PRDX5 PRDX6 PREP PRKACA PRKACB PRKAG1 PRKAR1A PRKAR1B PRKAR2A PRKAR2B PRKCA PRKCB PRKCE PRKCG PRKCSH PRKDC PRKRA PRMT1 PRMT5 PRNP PRPF8 PRPS1 PRPSAP1 PRPSAP2 PRRT2 PRXL2A PSAP PSAT1 PSD3 PSIP1 PSMA1 PSMA2 PSMA3 PSMA4 PSMA5 PSMA6 PSMA7 PSMB1 PSMB2 PSMB3 PSMB4 PSMB5 PSMB6 PSMB7 PSMC1 PSMC2 PSMC3 PSMC4 PSMC5 PSMC6 PSMD1 PSMD11 PSMD12 PSMD13 PSMD2 PSMD3 PSMD4 PSMD5 PSMD6 PSMD8 PSME2 PSPC1 PTBP1 PTBP2 PTGES2 PTGFRN PTK2 PTK2B PTMA PTMS PTP4A1 PTPA PTPN11 PTPN23 PTPRA PTPRE PTPRZ1 PURA PYGB PYGM QDPR RAB10 RAB11B RAB14 RAB18 RAB1A RAB1B RAB21 RAB23 RAB24 RAB27B RAB2A RAB31 RAB33B RAB35 RAB39B RAB3A RAB3D RAB3GAP2 RAB4A RAB4B RAB5A RAB5B RAB5C RAB6A RAB6B RAB7A RAB8B RAB9A RABEP1 RABGGTA RABIF RABL6 RAC1 RACK1 RAD23A RAD23B RALA RALB RALY RAN RANBP1 RANBP6 RAP1B RAP1GAP RAP1GDS1 RAP2A RAP2B RAP2C RAPGEF2 RAPGEF5 RARS1 RASAL1 RBBP4 RBM8A RBMX RBP1 RDH11 RDH14 RDX REEP5 RELCH RHEB RHOA RHOG RHOT1 RIDA RIT1 RMDN3 RMND1 RNH1 RNPEP RO60 ROCK2 ROGDI RPH3A RPL10A RPL11 RPL12 RPL13 RPL13A RPL14 RPL15 RPL18 RPL23 RPL23A RPL24 RPL27 RPL27A RPL30 RPL31 RPL35 RPL35A RPL36 RPL4 RPL6 RPL7 RPL8 RPLP0 RPLP1 RPLP2 RPN1 RPN2 RPS10 RPS12 RPS13 RPS14 RPS15A RPS16 RPS18 RPS19 RPS2 RPS23 RPS25 RPS28 RPS3 RPS3A RPS4X RPS5 RPS6 RPS6KA2 RPS7 RPS8 RPS9 RPSA RRAS RSU1 RTCA RTCB RTN1 RTN3 RTN4 RTN4RL2 RTRAF RUBCNL RUFY2 RUFY3 RUVBL1 RUVBL2 RYR2 S100A1 S100A13 S100A9 S100B SACM1L SAMM50 SAR1A SBDS SBF1 SCAI SCAMP1 SCAMP5 SCARB2 SCCPDH SCD5 SCFD1 SCN2A SCN2B SCO1 SCP2 SCRN1 SDCBP SDHA SDHB SDR39U1 SEC14L2 SEC22B SEC24C SEC61B SEL1L SELENBP1 SEPTIN11 SEPTIN2 SEPTIN3 SEPTIN4 SEPTIN5 SEPTIN6 SEPTIN8 SEPTIN9 SERPINA1 SERPINA3 SERPINB1 SERPINB6 SESTD1 SET SF3B1 SF3B3 SFN SFPQ SFXN1 SFXN3 SFXN5 SGIP1 SGTA SGTB SH3BGRL SH3BGRL2 SH3GL1 SH3GL2 SH3GL3 SH3GLB1 SH3GLB2 SH3PXD2A SHANK3 SHTN1 SIRPA SIRT2 SKIC8 SKP1 SLC12A2 SLC12A5 SLC16A1 SLC17A7 SLC1A2 SLC1A3 SLC1A4 SLC24A2 SLC25A1 SLC25A11 SLC25A12 SLC25A13 SLC25A22 SLC25A23 SLC25A27 SLC25A3 SLC25A4 SLC25A46 SLC25A5 SLC25A6 SLC2A1 SLC30A3 SLC32A1 SLC3A2 SLC44A1 SLC44A2 SLC4A1 SLC4A10 SLC4A4 SLC6A1 SLC6A17 SLC7A5 SLC8A1 SLC8A2 SLC9A6 SLIRP SLK SMAP1 SNAP23 SNAP25 SNAP29 SNAP91 SNCA SNCB SNCG SND1 SNF8 SNRPA1 SNRPD1 SNRPD2 SNRPD3 SNRPE SNTA1 SNU13 SNX1 SNX12 SNX2 SNX3 SNX30 SNX4 SNX5 SNX9 SOD1 SOD2 SORBS1 SORT1 SPART SPATA20 SPR SPTAN1 SPTB SPTBN1 SPTBN2 SRC SRCIN1 SRGAP3 SRI SRM SRP14 SRP68 SRPRB SRSF1 SRSF3 SRSF7 SSB SSBP1 SSR1 SSR4 ST13 STAM STAT1 STIP1 STMN1 STMN2 STOM STOML2 STRAP STRIP1 STRN STUM STX1A STX1B STX4 STX7 STX8 STXBP1 STXBP3 STXBP5 STXBP5L STXBP6 SUB1 SUCLA2 SUCLG1 SUCLG2 SUGT1 SULT4A1 SURF1 SURF4 SV2A SV2B SVIP SWAP70 SYN1 SYN2 SYN3 SYNCRIP SYNE1 SYNE2 SYNGAP1 SYNGR1 SYNGR2 SYNGR3 SYNJ1 SYNPO SYNPR SYP SYPL1 SYT1 SYT12 SYT2 SYT5 SYT7 TAGLN TAGLN2 TAGLN3 TALDO1 TAOK2 TARS1 TBC1D10B TBC1D13 TBC1D17 TBC1D2 TBC1D24 TBC1D9B TBCB TBCC TBCD TCP1 TCP11L1 TECR TEX2 TF TFAM TGM2 THY1 TIGD2 TIMM29 TIMM44 TIMM50 TIMM8A TIMM9 TINAGL1 TIPRL TJP1 TK2 TKT TLN1 TLN2 TMED10 TMED4 TMED9 TMEM109 TMEM11 TMEM126A TMEM33 TMEM65 TMOD2 TMPO TMT1A TMX1 TMX3 TMX4 TNC TNPO1 TNPO2 TNR TNS3 TOLLIP TOM1 TOM1L2 TOMM20 TOMM22 TOMM40 TOMM70 TPD52 TPD52L2 TPI1 TPM1 TPM2 TPM3 TPM4 TPP1 TPPP TPPP3 TPR TPRG1L TRAP1 TRAPPC1 TRAPPC3 TRAPPC4 TRAPPC5 TRIM2 TRIM28 TRIM3 TRIO TRNT1 TSC22D1 TSC22D4 TSFM TSG101 TSN TST TTC1 TTC7B TTC9 TTLL12 TTYH1 TUBA1B TUBA3C TUBA4A TUBA8 TUBB TUBB2A TUBB2B TUBB3 TUBB4A TUBB4B TUBB6 TUFM TWF2 TXN TXNDC17 TXNDC5 TXNL1 U2AF2 UBA1 UBA3 UBA5 UBA6 UBE2K UBE2L3 UBE2M UBE2N UBE2O UBL4A UBLCP1 UBQLN1 UBQLN2 UBR4 UBXN1 UCHL1 UCHL3 UFL1 UGGT1 UGP2 UNC13A UPF1 UQCC1 UQCR10 UQCRB UQCRC1 UQCRC2 UQCRFS1 UQCRQ URM1 USO1 USP11 USP14 USP46 USP5 USP7 USP9X VAC14 VAMP1 VAMP3 VAMP4 VAMP5 VAPA VAPB VARS1 VAT1 VAT1L VCAN VCL VCP VDAC1 VDAC2 VDAC3 VGF VIM VPS11 VPS13A VPS13C VPS16 VPS26A VPS26B VPS29 VPS33A VPS33B VPS35 VPS45 VPS51 VPS53 VSNL1 VTA1 VTI1B WASF1 WASF3 WASHC4 WASL WBP2 WDR1 WDR13 WDR37 WDR44 WDR47 WDR48 WDR7 WDR77 WNK1 WRN XPNPEP1 XPO1 XPO7 XPOT XRCC5 XRCC6 YARS1 YKT6 YWHAB YWHAE YWHAG YWHAH YWHAQ YWHAZ
Column: 40478_2022_1387_MOESM3_ESM.xlsx-temporal_NDC_vs_FTD-GRN-UniProt_gene_symbol

Paper: PMC9261008 (part 2 of 3)
